Paper: PMC9708595 (part 2 of 25)
Source: Rummagene, which extracts columns of genes from supplementary tables. Genes are given as human symbols even where the study used another organism, and not in the table's order.

Column: 41380_2022_1621_MOESM2_ESM.xlsx-S1-gene_sets-exCA1
Caption: All **1**  Supplementary tables
Genes (1407): GDAP1L1, RASL10A, ZNF607, IGFL4, TDRD9, LRRC2, NPTXR, KCTD4, GABRA3, SHMT2, SYNJ2, NELL2, HIVEP2, CELF4, DPYSL4, GREM2, EPHA6, NDST3, TRMT6, UBE3C, VPS26B, EPB41L4A, NPHP4, KLHL3, PTPN1, MAST1, PDE2A, C7orf25, CDK10, TBC1D26, YWHAG, DHDDS, EME2, DPF1, SERTM1, INPP5A, TUBB2A, GPATCH2, ZNF329, SLC2A6, CEP120, XKR6, CACHD1, ZFYVE28, STMN2, CNTNAP5, RAI1, MBLAC2, SULT1A2, DGKQ, ELOVL6, TP53RK, ZNG1F, YEATS2, RIMS1, RRP1, UBQLN1, SOWAHA, B3GNT4, FAR2, PPP2R2C, ATP1A3, ZNF527, CNOT12, GRM5, RTL10, CFAP68, PRKCZ, GLRX, CNTNAP1, DCC, TPD52, C1orf52, ZNF200, PCYOX1L, C5orf63, ANO5, FANCG, NT5DC3, SRSF12, PJA1, MAP2, ARHGAP44, LSM11, B3GAT1, PGAP1, ZDHHC16, SYNJ1, CCPG1, NALF1, CCNF, TMEM179, RAB26, DNASE1L2, LHX2, EPS15, ARFRP1, GMCL1, B3GALT1, RNFT2, PEG3, TTC39C, NCOR2, BLOC1S4, ABHD12, MAP1LC3A, MOSMO, TRAF3, PDE12, WSB2, RNF150, PEX16, CARMIL2, UBE2O, ABHD13, ANKRD13B, BCLAF3, RAB9B, YJEFN3, OSBPL7, EIF4E3, SULT4A1, TENM2, RASL10B, ADORA1, UIMC1, SPRN, ZNF554, ZNF565, CACNA1I, RAB3GAP2, ZNG1A, MAPK8IP3, HTR2C, WNT10B, CNNM2, ATAD3A, ZNF514, DNAJC11, SMPD3, BCL11A, MAST3, KDM1A, GMFB, BCL11B, NEDD4L, CALN1, CNTROB, RBFOX2, RIMKLA, TXNRD1, MEAK7, ENC1, ZNF385B, BRINP1, ZNF773, UNC5A, PRAG1, ZNF138, TMEM178B, PELI3, ARK2C, PCGF6, NANS, NPIPA5, MOB4, POLR1D, NRN1, LPCAT1, PRR7, CELSR3, RIMBP2, COL5A2, SLC4A3, TMEM130, P3H1, ARHGAP20, CCNQ, ISG20L2, TSPOAP1, CEACAM19, MIS18A, RAPGEF4, SEH1L, CXADR, CNOT9, SLC6A6, GPRASP3, PPFIBP1, MLLT11, VPS33A, NEUROD2, PTPRU, PTK2B, LMTK2, C3orf80, RNPS1, RASGEF1A, TMEM229B, GATAD2B, BBLN, RHBDD3, DDX25, MICAL2, SARM1, EPHA4, ZNF417, DUSP6, GALNT9, PCDH8, GFER, ANKRD29, DCAF12, TTLL12, METTL6, ZUP1, ZNF589, MET, UBL4A, BSN, KLHDC8A, ZCCHC12, DGKZ, HUNK, CEP250, GEN1, ZNF726, SYP, SCYL3, TTI1, MDGA2, CYFIP2, INKA2, UBE2J2, SYN1, PDE1A, SHFL, ARSA, MEMO1, CLSTN3, AGAP3, MAN1A1, B3GAT2, LHFPL5, ASPDH, C1orf159, COPG2, BCAS4, STX6, THBS3, RAB27B, TUBG2, PRKAR2B, PRXL2B, CLEC2L, PDS5B, ZNF883, PPP4R4, SLC9A5, ZNF615, FOSL2, DYNC1I1, CHRNB2, ADAM11, WHRN, CDK5R2, B4GALNT1, TCTA, DGKA, MANEAL, IDH3G, ZNF470, HSF2, FAAH, PDIA5, CELF5, CAMK1D, PRKG1, CDH12, ARHGAP39, ZNF251, EXT2, RUSF1, RFX1, CSRNP3, ZNF667, BICDL1, PPP5C, CTPS1, ARHGEF6, BAIAP2, CLSTN2, MROH8, NUDT16L1, ANO3, KALRN, SYT1, ZNF675, XYLT1, GABRQ, RAB8B, AACS, TMEM97, MNAT1, OLFM3, SCN3B, SS18, CEP126, DAPK1, SH3GL2, ASNS, ASPHD1, SBK1, PUS1, PPFIA3, GLS, NPIPB15, KCNJ9, PCDH19, SLC25A16, KSR2, YDJC, SAMD14, THAP11, CCBE1, CORO6, CLK4, EFNB2, PGPEP1, MTRF1, STRADB, PLEKHM1, MGAT3, MAP3K21, KIFC2, CIBAR1, NRP1, SLC25A38, ASB6, FABP3, SHANK2, JPT1, ZNF337, TMEM181, WDR7, GOLGA3, ATAD1, NDUFAF7, ATP2B3, ZBTB18, SNAP25, TMEM198, GNB3, NDRG3, TARBP1, TRIM36, PTCH2, SNX32, NAPG, AKAP5, SPTBN4, GFOD1, PIM2, HIC2, GLRB, YWHAB, FAM135B, RAP2B, PRKCA, UBFD1, FSD1, GRIN1, SLC66A2, ATXN7L2, ICAM5, FBXO34, SLC75A1, PIP4K2C, SYT5, SEMA4F, KCNT2, TSPAN5, TUBB4A, CAMKV, MAL2, USP31, PUS7, HTATIP2, GEMIN2, CAMK2B, FMNL1, RAB3D, DIRAS2, GPD2, PLXNA4, ROGDI, ADCY3, FKBP1B, ANKS1B, NUP50, ST8SIA3, GPR19, SLC6A7, NAGPA, PNO1, EXOC3, NDFIP2, DNAJB12, ZNF16, TMTC3, NECAB1, PRSS12, CPNE8, DPM2, REEP2, QTRT2, NCEH1, ZFP28, WDR12, DGKI, NUMBL, GRIPAP1, EPHA10, SEMA6B, NETO2, CARMIL3, CAP2, INPP5J, ELAVL3, SKP2, HCN1, WSCD2, GPHRA, NME4, ARRDC4, CACNG3, DNM1, ATP6V1A, DYRK2, ZFHX2, AFF2, HOPX, ANKRD6, SLIT3, USP19, NRAS, GSDMB, ERC1, TMEM151A, SMARCA1, NCLN, RNF157, NIPA1, TBCC, TBC1D19, CNTN1, KCNK6, GPS2, PRKCB, PLXNA1, NOVA2, FNDC10, RAC3, KCNS2, SLC60A1, FOXG1, ST8SIA5, RAD18, FBXO33, POMT1, HSPA12A, UTP25, KBTBD6, FAT3, WNK2, RTN4RL2, LTBP4, EXTL1, PRKAG2, NUP93, ZNF208, NEIL2, CLTB, SLC47A1, RFK, GPR12, ARHGEF3, RBM11, HMGCLL1, ARHGEF25, NEUROD1, PDZRN4, ZNF426, CRTC1, CRYM, CAMK1G, SNRNP40, ATOSB, ELAVL2, RYR3, ZNF844, GLRX3, CDC37L1, ROCK2, SH3BP5, B3GALT2, ADCY9, GALNT14, HLCS, URB1, ZNF518B, RSPO3, DCUN1D2, TMEM151B, NPIPB3, DIAPH1, SNX16, UTP4, GPANK1, NRSN2, LRRC20, PPP3CA, TMEM268, TRIM46, KPTN, PDGFA, ADGRA2, SLC46A3, KLF10, ZDHHC23, PHACTR2, DCBLD1, GABRA4, MAP7D2, DPH2, OPRL1, HTR2A, XPOT, JPH3, NEURL1B, CHM, HABP4, PTPRN, PTPRO, NPIPA3, SYNPO, FAM13A, API5, HTRA2, KLHDC4, BMAL2, CEP43, PGBD5, ANKRD16, SOHLH1, GPR155, ARHGEF33, PPIH, KCNJ3, TMEM178A, ITGA8, SNPH, TNFSF13B, CPNE6, PIGG, TUBA4A, RUNDC3A, DDX49, PSRC1, DHRS12, GALNT18, FBXL16, POLN, VLDLR, B4GALNT3, WDR20, PPP1R13B, CLIP3, CHPF2, CSNK1G1, TRMU, CDK8, CDKL2, SYTL5, ENTREP3, ZNF391, LRFN1, TLL1, DHCR7, AIFM2, MBOAT7, CIAO3, ENTREP2, RSU1, NME7, AP5Z1, CHRM1, WNT3, PHLDB3, TOR3A, STK38, GABRA5, ZNF324, TTC13, RFC5, AVIL, FAHD1, GABRG2, MON1A, ATXN2L, MVD, TOR1B, NPTX2, TIMM17A, CERS5, ABCC8, PNMA8B, MSMO1, HOOK1, MPP7, DTWD2, HTR4, TAF4B, HAGH, VWA5B2, SCPEP1, ATP13A2, LDLR, PPFIA4, BIN1, PILRB, LSMEM1, SANBR, WDR18, NAPB, FGF14, FKBP14, MRPL50, PRICKLE1, SPIN2B, CCDC144A, SLC9A6, BTNL9, PHACTR1, CNKSR2, FBXL6, HNRNPLL, ASPHD2, PXN, LRRC57, RALYL, RAPGEFL1, DUSP8, ZGLP1, ATL1, TMEM59L, GNG3, RAB6B, DNAH14, DCTN1, ALDH8A1, TMEM121B, FANCM, PRRT1, SH3RF1, CAMKK1, NAT9, TRIM16, ZNF74, NWD2, SV2B, GNAO1, CACNA2D1, DOK6, KLC2, KCNN1, ETV1, PLK2, C1orf216, SLC8A1, EFCAB5, IRS2, MEIS3, CEMIP2, RELL2, PLD3, DACH2, CCDC28A, TVP23A, TRMT9B, NPIPA1, AP1S1, ZNF140, CLCN4, TUBG1, RGS14, LRRC24, ARF3, AP3B2, UBE2QL1, MSS51, SEZ6, CHTF18, MDGA1, DCDC1, DESI1, KCNC3, SEMA3E, LPAR2, LIN54, DHX34, KIAA0513, SSTR2, CGREF1, SCRT1, SNN, CHRM3, VXN, TEX2, ZNF285, EFHD2, ZNF189, TENM3, CREG2, ADGRB3, ZNF692, SLC17A7, PFAS, TENM1, TSPAN18, CBARP, RNF112, LPCAT4, OCEL1, GABRB3, ITGA9, MYO15A, BTBD3, CELSR2, SEZ6L, RYR2, ATP7B, KCTD16, RASAL1, POLRMT, CPLX2, DLG4, FEZF2, DEDD2, CACNA1B, NAP1L2, ZFY, ORC3, DKK3, CDK14, NFASC, CCR10, SS18L1, FAM241A, WDSUB1, TAFA1, SPHKAP, ZNF746, CPNE7, R3HDM4, TIPE3, ELFN2, TM2D2, FBXO41, RASGRF1, TMEM191C, MSRA, RAVER2, SLC45A1, KNSTRN, ZNF550, PRKCG, FAM241B, ALG2, PANK3, POU6F1, CPEB3, BASP1, SNAP91, CHGB, MCTP1, CHD5, UCK2, DCAF6, LYNX1, SYT12, TRAF5, OCIAD2, BEGAIN, CEP170B, NT5M, CDK6, ZNF449, LDB2, SEC14L5, GPATCH2L, GGT7, RAP1GAP, TTC19, SH3RF3, FILIP1, ACTR3B, CDK17, PCDH20, ZNF440, RASSF7, MMP17, GNB1L, RAB37, TFDP2, CDK5, SLC22A5, ACACA, BTBD10, P4HA2, PRRG3, OTUD7A, STYXL1, IDH3A, NEXMIF, CACNA1E, NIPSNAP3A, CCDC92, CX3CL1, PASK, SCN8A, HSPA4, PDK3, CAMK2D, CACNA1H, GRIP1, CELF2, ACTR6, PPARD, NANOS3, KHDRBS3, CELF3, COG1, THOC5, TRERF1, ING5, RGS7BP, HOMER2, GPR61, ZNF525, PRMT7, CCKBR, ADGRB2, SCRN2, SH3PXD2A, RNFT1, PDZD7, CAMK2A, PLCH2, UBE3A, SLITRK4, AXIN2, WASL, YWHAZ, FKBP11, ATP1B1, FGD1, LRRN2, ZDHHC18, CAMSAP1, STX1A, RAPGEF5, MAP6, GRIK5, MAP10, WASF1, MYH9, PLEKHG5, AFF3, RPS6KL1, VCF1, PPP6R1, TMEM80, GPRASP2, BLTP3B, PRRT3, CSDC2, CYB561D1, LMTK3, USP35, MBD5, CALM3, CCDC85B, ANKRD30BL, NOL12, NR3C2, SH3GL3, FRY, MADD, KIAA1549, ZNF676, MAPRE3, AP1G2, ACAP3, ABCB8, PREPL, PPIP5K1, PLCL2, LRP12, GRIK1, GLI4, XKR4, RIN1, TNFRSF25, ZNF540, KCNN2, LDOC1, LMO7, ZNF583, TEAD1, GRIA1, INTS1, AP3S1, VPS13A, MTRR, TRMT61B, ARHGEF17, NEFL, GLB1L3, CDK5R1, ATP6V0A1, C6orf163, ICA1L, ZNF804A, RUFY1, PCDHB16, NCS1, TMEM106C, GRIK4, YKT6, CAMTA2, GPRIN1, PPM1E, PRDM8, ZKSCAN5, ENOX1, RNF215, SLC12A5, HYCC1, CPEB1, AHDC1, SPEG, SLC68A1, SYT4, ADAM19, AMMECR1, STRN4, MORF4L2, SRD5A3, IPPK, CACNA2D3, NIPSNAP1, GRAMD1B, PNKP, UNC5C, MAP2K4, PKP2, DLGAP2, PKD1, COL25A1, MLLT3, SRRM3, FRRS1L, HPCA, UROS, ORC6, ZNF576, PNMA3, GSS, SMPD4, FBLL1, E2F3, SDK1, B4GALT6, C3orf70, SLITRK3, KCNA1, KIT, CACNB1, TESC, AHRR, OCRL, TMEM63C, TARBP2, SLC12A8, LIN7A, SLX4, TPD52L2, YWHAH, POLR3K, NNAT, JPH4, CATSPER2, ZFPM2, DRG2, RPUSD1, TRHDE, MOAP1, OTUD3, KPNA2, GUCY1A2, SMAP1, PRC1, FOCAD, L1CAM, PNMA5, AMPH, NOMO1, RTN2, PSD, RAB3C, QTGAL, CARTPT, RNF126, UBXN2B, ST6GALNAC6, HS3ST2, PABIR2, ZNF611, CACNG8, KCNV1, STIM2, KCNJ6, GYS1, GRIK2, ADD2, ASIC2, SEMA5B, RUNX2, RTL5, TBL2, FRMD8, ATP6V1H, TRIM31, SOCS2, TMEM158, ENPP5, PCSK2, LARGE1, GOLGA6L4, CDH8, GRIA2, COPS8, CCDC62, DLG2, RNPEPL1, STK40, BRSK2, PRKCE, AJAP1, GOLGA7B, TMEM120B, SPATA2L, UBE2D4, NCALD, NSF, LRRC8D, ACVR1C, PANX2, MAPK8IP2, EEF1A2, ALKBH6, SYN2, PC, LRRTM1, TXNL1, GRK3, LIMK1, MED27, ARHGAP35, PTPDC1, RALA, ARL15, IL12RB2, ZFR2, NUDCD1, POMGNT2, RAB3A, PFN2, HMGCR, CBX6, KIAA0319, FAM234B, TCEAL5, ZNF658, CPNE4, ZNF235, MED21, WDR97, PAPSS1, LMO4, FRMPD4, SHISA6, KLK7, RASSF5, RTN4RL1, ANAPC13, NIP7, TMTC1, DCLK1, CAPN15, TMEM201, ST3GAL2, RAB15, PLPP7, PGAP3, ARC, CTXN1, DOCK4, DOP1B, ELAVL4, PRKCI, POM121C, RECQL4, UHMK1, ZMYND19, ABHD17C, PCLO, SIDT1, NOS1AP, IRS1, SPTBN2, NIFK, ZNF184, KIAA0930, GREB1L, BHLHE22, CA7, KIF1A, RAE1, ARHGEF9, CSMD2, RGS7, KHDRBS2, DMPK, SLC25A23, FAM149B1, PLPPR4, WIPF3, ATP6V0E2, RPRD1A, PTDSS2, RBFOX1, DGKG, NETO1, FAM153A, SIPA1L1, CCDC77, RUSC2, COL23A1, CADPS, ABL2, PGM2L1, TOP6BL, IL34, ZNF263, GAREM1, CRELD2, ELMOD1, CLVS2, TET3, PRPF31, TSPAN13, GRB14, SULF2, ZNF233, TRIM17, SGSM1, NSMF, MICU3, PNCK, AKIRIN2, LSM10, INHA, MYG1, PTPRR, VMA12, PRPS2, ZNF71, ZC3H12B, PACSIN1, CHN1, CFAP119, SOCS5, USP12, GFRA2, CES4A, NOC4L, BBC3, LRRC10B, LMLN, PPP3R1, KLHL22, DPY19L2, AAK1, SPINDOC, FNIP2, KCTD1, ABCA7, CABP7, ACVR2A, EPHA5, MPV17L, GPR63, SNTG1, TMEM175, CBFA2T3, SAMD5, DGKH, TOMM34, DSCAML1, EMB, NEFH, TMEM63B, EID2, MMD, HOMER1, ANKRD20A1, SEPTIN3, PKDCC, RABGAP1L, DBN1, FAM131A, RTN3, TBCD, SYNGAP1, SEPTIN1, LY6H, TBKBP1, SLC8A2, KIF5A, KCTD13, FGFR1, NRG2, SLC13A3, FLNB, NLGN1, ARID1B, TUNAR, EFR3A, SLCO3A1, COL24A1, CHST15, HS3ST1, SLC4A8, MRTFA, ENOX2, INHBA, BRSK1, ERCC2, GDA, TADA2B, NFKBIZ, APEH, NPIPB11, CEND1, SYT7, ZNF347, SAMD3, ATP2B1, GPR22, KCNIP2, CHST1, PWWP3B, OPCML, C3orf38, JAKMIP3, ANKRD11, CDC40, FBXW7, ACVR1B, EPHB2, MMP24, KCTD17, TRAP1, HSD17B1, MROH1, NPTX1, SNX10, UCHL1, SLC24A3, DUSP4, G3BP2, NOC2L, CAMK4, TENM4, HRK, NCDN, SIPA1L3, ST6GALNAC5, PDE4D, KCNAB1, VRK3, ZNF696, SCN2A, NAB2, ZNF169, DHCR24, NRIP3, P2RX5, NRG3, TMEM143, CAPN5, PAK3, CAMSAP3, EPDR1, PCDH11Y, SYT3, C5orf22, C2orf72, MRTFB, MEP1A, OVGP1, RPE, ASB7, WDR17, GRIN2B, EPHA7, EXT1, CCDC6, DNAJC30, LMBRD2, PARP8, POLR3F, FLVCR1, EXTL3, GPR26, NEFM, P2RY11, TRAF2, TBC1D30, STXBP5L, TOR1AIP2, DHRS11, AKTIP, TBPL1, E2F5, KCNQ5, APBA2, MAP2K1, DPH1, THEMIS2, SUSD4, LINGO1, FAHD2A, RANBP10, ANKRD62, FGF13, NLGN4Y, POU3F1, MAP3K9, SLITRK5, TMEM250, BRF2, MATCAP2, BOC, PHYHIP, SGSM3, LIMD2, ELOVL4, GFRA1, PPP1R14C, KLHL29, GLOD4, ACOT7, QPCT, CCDC149, PTPN5, WARS1, QSOX1, ANXA6, AP2B1, PGAP4, MFSD6, CNIH2, DLGAP3, CRABP2, NCKAP1, ARRDC1, GFUS, PRR12, STMN3, WDR4, ZNF433, NEUROD6, KLHL2, HDIP1, GRIA3, ZFP69B, TNFRSF21, THY1, BTBD9, IRAK1BP1, SYNJ2BP, TMEM150C, AK5, HYPK

Column: 41380_2022_1621_MOESM2_ESM.xlsx-S1-gene_sets-exCA3
Caption: All **1**  Supplementary tables
Genes (1366): MTHFD1, SMPD3, FGD1, ZNF283, CAP2, DTNB, PANK4, YJEFN3, GLB1L3, TRAF5, DOK4, CFAP221, ROCK2, RASL10A, PTPN2, SAMD5, GRIK1, OBSCN, VPS13A, ZNF189, CABP1, SLC6A7, NOP56, HRK, ZNF432, RPGRIP1L, FSIP1, LRRC73, ZNF813, TTC31, GRIK4, ZMYND19, ZNF235, TCAP, HLTF, ZNF440, MAST3, TMTC1, ARHGAP21, SLC12A5, ZNF518B, BAG5, ATP2C1, PCSK7, NT5C3B, MIMS1, GRB14, GK5, PALMD, TNFRSF25, PDLIM7, CTXN1, N4BP1, CACNG3, PGAP2, HPCA, COL24A1, GOLGA7B, TEF, NSMF, SULT4A1, RTN4RL1, HCN2, DENND6B, MIPOL1, NLGN4Y, LRRC27, WDR7, SLC4A10, FAM153A, MYH14, RGS7, SNAP25, MICAL2, TBCE, ANO5, LONRF1, TCF20, SOHLH1, SYT5, CDKN1C, FBXL16, SLC66A1, MAPK8IP2, TAFA1, FAR2, SNX25, ARHGAP10, PPP2R2C, EXTL1, DOK6, TATDN1, SCN2A, THOC5, MAMSTR, KIAA1549L, IDH3G, ZBTB18, TSNAXIP1, NRIP1, CHST15, RUSC1, KLHL2, SCPEP1, ZNF737, SYN1, BMAL2, NOXA1, COL23A1, RTN2, HOOK1, MSRA, ZEB2, GSDMB, GABRA3, RBFOX2, CCDC6, TSPYL2, MLLT3, SPICE1, CFAP92, PRRT3, AFF2, FAM171A1, NUP155, PLPPR4, YPEL4, GRIP1, THBS3, TRIM9, ANKRD11, ALPK1, GRK3, MRTO4, RABGGTA, CRACD, MBLAC2, LRP12, RPS6KC1, MET, PEX26, HSPA12A, EPHA7, GRM7, CCDC77, MAPK11, ENOX1, FRMD8, PHKB, DHDDS, PCNX2, SLC4A8, EPHB2, ZC3H13, CCDC28A, EFCAB5, PPFIA3, DSCAML1, AMMECR1, FAM117B, PINLYP, RASAL1, ECPAS, PLCD4, MAP2K1, CAMK2A, CELF2, DNAH14, MAP4K3, KLHDC4, KIF21B, AACS, CLSPN, BCL11B, USP36, DGKH, HIVEP2, JMY, MYT1L, PEX5L, KIAA0825, COL5A2, COL25A1, EML1, NOL4L, ATP6V1H, CAMSAP1, CCDC32, SYNE1, GRIA2, TRIM36, RBFOX1, RNF180, PHTF2, ZNF692, PHAF1, C2orf72, TMEM121, CAMKK1, ZGLP1, ICA1L, ST6GALNAC5, SEPTIN1, SH3PXD2A, GOLGA6L4, DDX41, POLR2J3, TRMT61A, ANKRD35, ITPR1, ZNF343, CCDC171, ZNF589, CNIH2, NNAT, KCNK10, ZNF254, P2RX5, MEIS3, MTARC1, C6orf163, TBC1D30, TMEM198, TRAK2, KPTN, HUNK, ABCA7, POU3F1, RIPOR2, DUSP19, RFPL2, ZNF821, SH3RF3, SMARCA1, SPHKAP, PLCB1, SCUBE2, RUBCN, ZNF101, ANKRD30B, ZC3H12B, L3MBTL3, FLACC1, CPNE6, ZNF836, MAPK10, ABCG4, P2RX2, GALNT9, MED9, IRAK1BP1, ARHGAP20, FAM193B, PTPRN, CCR10, ERICH3, FCHO2, CHN1, RNF40, KIAA0408, RAD18, C14orf132, NAT9, TESC, SPATC1L, MAP7D2, TRIM46, PTPN1, GGT7, CORO2A, KDM4A, ZNF829, SPEG, AP2A2, DPH2, PRRT1, MEAK7, GBF1, IGDCC3, KLC2, CTDP1, KCNN2, NEUROD2, INO80, DCAF11, POLL, SV2B, ENTREP3, DMD, SYT17, ADAM11, RNF207, LZTS1, AKAP8, OXTR, PNO1, KCNAB1, DMXL2, DOCK4, PAK3, HMGCLL1, PPP3R1, PACS1, FTSJ1, GABRA1, PARP8, ZNF233, ZNF675, UBE2F, GRIPAP1, FSTL3, BRSK1, DHX57, CRTC3, DMAP1, COQ4, EZH2, PPFIBP1, MAP10, BAIAP2, ZNF93, KCTD16, SRSF5, SLIT3, DLGAP1, YPEL1, ERCC8, ZNF69, TTC7B, SLIT2, MRTFA, PSD, DAAM1, TOM1L1, TBC1D26, SCRT1, ZDBF2, CNTNAP3B, SH2D5, TRMT44, WDR97, POU6F1, GPR63, PHF14, RTL10, DNAH6, GSTCD, FCSK, PRPF39, SYP, YARS1, ASNS, SEZ6, MYH10, CLASRP, MARK4, SNAPC4, DLG3, STK11IP, DBN1, QTRT2, SMYD3, BABAM2, MAP3K9, LUC7L, ADD2, ZNF75A, DRP2, JAK3, ZFR2, NCKAP1, WNK2, MDGA1, RELL2, RRP1, HOMER2, NUDCD1, RFC5, SYN3, CORO6, E2F5, RASGRF1, KIAA1217, TMEM191C, SLC25A42, XKR6, NPRL3, EXOC6, FAM220A, KHDRBS2, NPIPB5, MTM1, SCHIP1, ARHGEF28, TDRKH, ZNF248, BRSK2, ERCC6, SLC26A4, LRRN2, PTK2B, ZNF460, ARHGEF3, SAMD10, TCEA2, PRKAR2B, SLC35E4, NPAS2, DNM1, WDHD1, MAN1A1, RNF123, RIMS4, ZNF605, CNTNAP5, EPHA4, PIP5K1C, SORBS2, CTNNBL1, ITGA8, LIMD2, SEZ6L, PUS10, CA11, PPP2R5C, CCDC112, TENM2, GALNT12, POLN, NPIPA5, SBF2, SH3GL2, SPTAN1, INCENP, TYRO3, GFOD1, PTGR1, RBM33, UCHL1, PTPN13, CALCOCO1, UNC13B, NPIPA1, NETO1, TECPR1, OXSR1, ZNF525, AIFM2, CC2D1A, ZNF804A, JAKMIP1, ACAP3, SYNPO, ARGLU1, ARK2C, PARM1, NPIPB4, ZNF667, PTPN4, HS3ST2, HEATR4, PREB, KCTD1, SPTBN2, GLT1D1, ZNF318, JAKMIP3, ITGA9, KIAA0319, R3HDM1, ZNF445, KCTD17, GPHRA, AGBL4, GIT2, TXLNG, PITPNM3, LRCH1, TVP23C, TBC1D32, PFKL, AVIL, PGBD5, STXBP5L, MECR, ZNF658, SIN3B, PCDH11Y, USP46, CDC42BPA, KSR2, BHLHE22, EML6, MPPED1, DLGAP3, SLC35D1, RAB27B, PARP11, CDC40, KCNT1, RYR2, ZNF567, TCERG1L, C11orf87, CSRNP2, WNT3, CEP290, MBNL2, ACTL6B, COG1, CNOT3, FLRT2, TLK1, ESYT2, NOVA2, TSPOAP1, IFT52, FOCAD, PRKCB, CLVS2, AKAP5, ZDHHC23, DCAF6, SBK1, RGS14, QRICH2, CCSER1, STK36, EHBP1, ST8SIA5, ANO3, SRRM4, OGFR, ARL15, RIN1, ISG20L2, GHR, ZNF528, MSS51, THEMIS2, VRK1, CA7, NR3C2, ANKRD27, MTUS2, DGCR8, LRRTM3, ZNF221, UNC79, SHISA6, ZNF579, SLC35D4, ZNF433, RSPO3, SAMD14, PDZD7, TBC1D31, PDS5B, PGPEP1, SANBR, RASSF5, SECISBP2L, MRE11, SLC4A3, INKA2, TMEM175, NR6A1, CACNA1H, TEX2, ZNF721, RASAL2, ZNF10, FKBP14, PKDCC, DUSP4, PDE1A, RECQL5, STK11, LRRC14, ARPC1A, TAF7L, MAL2, GCAT, FADS6, ZMAT5, NME4, ZNF519, SYCP2L, SGSM1, FAM151B, KCNQ5, TARBP1, DLG2, ZNF583, EPG5, ROGDI, DDRGK1, RAPGEFL1, SLC8A1, ANKRD62, EIF4E3, ZNF483, HNRNPLL, IFFO1, TMTC3, ATP9B, RYR3, CUL9, SIN3A, NPM2, ZNF595, UNC5A, ICE1, TRAF3, ELOA2, MYL5, TNFRSF14, RBBP5, TAF4B, SSTR2, LMO7, FBXW7, ZNF141, ZGRF1, OVGP1, PUS1, PTPRO, DNASE1L2, SYT16, TADA2B, PLEKHG5, DGKI, KMT5C, EME2, LANCL2, UGGT2, DAB1, SEMA4F, HOMER1, STX17, ATG9B, REPS1, PTPRU, PABPC1L, GALNT17, ODF2, PLCH2, CDH4, RNFT1, CCDC34, ADCY6, NDRG4, ADGRB2, TMEM181, TBC1D1, PPP1R37, ZNF354B, PRKCA, CKMT1A, SLC13A3, GAS2, ISY1, PKNOX1, THSD4, CCDC144A, PRKAG2, GPC1, PDE4D, TP53RK, RAB3D, ARHGAP18, HIVEP3, ZNF391, NEURL1B, STX6, PSME2, CES2, CABYR, SYTL5, TDRD9, NELL1, KCND2, USP38, ATP2B3, HDAC7, SPECC1, TRO, CPT1C, ZNF814, ELMO2, MATK, WDR46, NPIPB15, NAGPA, PRKCG, ZNF304, MAP3K10, SEC14L5, RMDN2, CCNF, ATP7B, VWA5B2, KCNIP4, RASSF7, CDK6, ERC1, SLC38A11, RAD9A, TMEM39B, FBXO34, LRCH4, LRRC37B, NEFL, ADGRA2, ZNF184, MED7, ATP1A3, SEC23IP, NAT10, CAMK4, CDH8, TMEM130, PCSK4, LRRC57, SRGAP3, AMER3, PRRG3, ARHGAP44, TTLL12, FRY, RAB3A, ZNF540, MDGA2, STIM2, CDR2, PRKCZ, CHD5, CHRM1, HYCC1, UBE2QL1, GDA, TCF4, RNF150, LSMEM1, NEGR1, NDST3, TRERF1, ST8SIA3, DRC11, RAP1GAP, SLC17A7, PRICKLE1, NEFM, CPNE8, WNT10B, CRACDL, GRAMD1B, ANKRD13B, CALN1, GPR83, UNC5C, GNA14, CABP7, RPS6KL1, TTF2, KIFC2, GPRASP1, TRMT1, TLE2, SLC38A7, KALRN, ZNF626, RUNX1T1, RFXAP, FAM234B, CYB5D1, CTPS1, USP28, VXN, KIAA0753, PRR3, CDK10, CYP46A1, RECQL4, CCDC62, CFAP298, PIP4K2C, CADPS, DPP6, ZNF773, PWP2, DPF1, GRIA3, CHKB, UBN2, TMEM150C, MBD5, DLG4, TBCD, MCF2L2, PTPDC1, MED22, PCNT, KCNAB2, GREB1L, ZMYM3, BRAT1, PLXDC2, RAB15, SHISA7, UBN1, GRM5, EDRF1, RALGPS2, HDAC4, GPATCH4, TMEM63B, CACNA2D3, LY6H, FAM227A, E2F3, HDIP1, DYRK2, LINS1, KCNJ6, MAST1, PPP1R9B, KLF16, GPR22, SYT7, DNAJC10, TRIM11, TMEM178A, ZNF549, SUSD4, PTDSS2, EP400, PGBD1, CRABP2, NME7, NPIPB11, SPTBN4, CYFIP2, INHA, FABP3, MAP7, GPR12, CAMKV, MXD3, ATF7IP2, MCTP1, ZFYVE28, NUP93, MIB2, RBM15, CRELD1, UTP4, CADPS2, ANO4, SYNJ1, MMP17, DIRAS2, MFSD12, AK5, KIF13B, ANKRD20A1, ZNF224, CBFA2T2, LZTS3, ACTR3B, CCDC85B, MORC2, ITPRID2, EBF4, CACNA1D, KCNN1, GMCL1, CCDC82, LRFN5, TAF6L, NPIPB3, RBM26, KLHDC8A, TOX2, CAMK2B, PPP3CA, ZNF580, FEZF2, NTRK3, RNF146, RIMBP2, PIGG, ZC3H3, FTCD, RALYL, CCDC154, POP4, FBXL19, MOK, CLDND2, CHD3, ORC6, MINK1, DYNC2LI1, PCLO, NCR3LG1, ATXN1L, CAPRIN2, ZNF510, TTC39C, EPHA5, HIC2, DECR2, ZNF557, RBM48, RICTOR, CELF5, DPYSL4, ZBED4, DDX10, LMO4, ASCC2, CHTF18, ADGRB3, SLC38A6, SAMD3, JPH3, CBARP, TUB, MVD, PRMT7, CEP112, GNG4, CES4A, ENTREP2, INTS1, MTMR3, DMTN, CDKL5, CELSR3, ZNF449, UBP1, LDB2, RBM19, SPRY1, ZNF883, SUPT3H, PNCK, SNX32, KAT6B, ARMC9, ATXN7, STK38, NEXN, NSD2, CAMK1D, MAP9, GPRIN3, MAP2K5, ZNF71, COLQ, LPAR2, LENG8, TRMT11, ADCY9, RASGEF1A, STYXL1, ANKRD30BL, CPLX2, LHFPL5, OTUD7A, COL4A2, TESK1, ZRANB3, ATP2B1, RRP8, FARP1, DCLK1, AFF3, KCNB1, CDH11, WASF1, RLF, LRRC7, MBOAT2, NRP1, CCDC148, FYB2, ZNF382, ATP8A2, TMEM120B, SRC, COL4A1, ALG12, LTBP4, DIS3L2, CIP2A, SHANK2, SH3RF1, MPP3, PHTF1, MAP2, CDKL2, ALDH1L2, ZNF66, NEUROD6, GSPT2, RTKN2, SATB2, RBM25, SAP130, MAPKAPK5, RBM11, ACTN1, CCDC149, B4GALNT1, B4GALNT3, ZNF407, VPS37B, KLHL35, GRIN1, ZNF780B, MACROD2, PKD1, CELF3, ZNF454, CAMSAP3, CACNG8, C1orf216, BICDL1, SNAP47, UMPS, INTS6, ZNF493, WDR4, ZFP69B, CLIP1, LRRFIP1, ZNF524, P4HA2, JPH4, FOXP1, DIAPH1, ZFHX2, CDH12, CACNA1I, STX1A, PLCL2, PEX3, PANX2, RGL1, GALNT16, PLD3, NALF1, SRA1, CHRM3, PPFIA4, ZNF439, IGFL4, HLCS, NT5DC3, FBXO46, QSOX1, ZNF285, KLHL29, TRIM31, EPHA6, RUNDC3A, SCN3B, CCDC92, TUNAR, CARM1, AP1AR, CARMIL3, PLXNC1, C11orf52, SUGP1, CPNE7, ZNF772, MYH9, RAPGEF5, EXT1, CPNE4, SORCS3, C5orf63, KDM4B, CX3CL1, NFXL1, ZNF91, GRIK2, PPP1R2, DGKZ, IZUMO4, TMEM178B, SERTM1, VILL, B3GAT1, ZSWIM5, FANCM, PRR14L, ENOX2, IQSEC3, SPEF1, STH, PRICKLE2, NF2, ATXN7L2, PCDH19, TBC1D8, FAHD2A, CSMD3, CARMIL2, ZNF41, CHAF1A, UBR5, LAMB1, RPRML, NEDD4L, CFAP119, DHRS11, GRK4, CACNB2, PLK2, DPY19L3, CNNM1, TIMM44, PRKRIP1, ATG4A, FAM131A, CGREF1, CNKSR2, CCDC159, SNTG1, CRYM, OTUD3, GRIA1, ABCB8, RBM24, AP5B1, SLC12A8, GPR26, IQSEC2, TFDP2, NSUN2, TEX15, FHL2, BRD3OS, PDE2A, TRMU, PPM1E, MYO16, TTC3, FILIP1, SLITRK4, TBKBP1, AKIRIN2, TSGA10, RCCD1, PICK1, SNPH, RIMKLA, RNF112, SORT1, TGFBR3L, CEACAM19, PAPSS1, CACNA2D1, FAAH, TMEM44, CSRNP3, NOS1AP, AGAP2, BBLN, CIAO3, FSD1, ARHGEF25, TFR2, KCNH3, MOB1B, SLITRK5, KIF3B, WDR91, DOP1A, ANK3, FHOD3, RAB37, FKBP11, PRKCI, DENND1A, SIDT1, PEAK1, RAP2B, EPB41L4A, SCN8A, PNMA5, GPATCH2, AMDHD2, GFRA1, CEMIP2, SERAC1, ENC1, TFAP4, CTTNBP2, KLHL4, ASB6, MCOLN1, ZFYVE27, ANKS1B, ZNF701, LMTK3, MBOAT7, NPM3, B3GALNT2, POLR3G, NPIPA3, TPM2, FSD1L, GLI4, BDP1, RAB26, TOR1AIP2, PRXL2B, SNUPN, TRIM69, PHACTR1, SRRM3, KLHL3, CENPC, RAVER2, BCL11A, NCAPG2, TRAF2, GNB1L, BTRC, SIPA1L1, SOS1, ADAMTS10, RTF1, ERCC5, TUBB4A, RUFY1, CACNB1, TMEM143, CACNA1E, NDFIP2, NEK10, SLC46A3, NYAP2, PRDM15, ZBED11, PPIH, CEP192, KCNK6, CAPN10, SYNGAP1, SLITRK1, TEAD1, ALDH8A1, WASL, SMIM12, LRP1B, IGLON5, NOM1, CEP126, NIN, MPHOSPH6, MCOLN3, SOWAHA, C7orf25, PPP1R14B, MTCL2, SAFB2, NRG2, QSER1, RHBDD3, PC, ATG5, TSPYL5, GRIK5, PKP2, TOP6BL, ARHGAP39, WAPL, ABTB1, CHN2, ICAM5, SLC24A3, FAM43A, CENPT, SLC25A41, RBP4, ASIC3, RIMS1, GAREM1, SAMD12, AKAP8L, TANC2, MADD, SFXN2, BLTP3B, ZNF138, MIA2, GRIN2B, PIGQ, R3HDM4, ZNF500, KITLG, PGM2L1, WASHC2C, ANXA11, KCNG1, CAMK1G, MRPL41, NEUROD1, HTR4, UNC13A, PI15, DOP1B, HCFC2, WIPF3, VLDLR, OPA3, OCRL, POMT1, TRIM17, UCN, SYDE2, TOMM34, IL12RB2, CCDC57, HEATR6, MRTFB, B3GNT4, CCBE1, C9orf85, RTN4R, SACS, GABRA5, ZNF594, ERCC6L2, STXBP5, NELL2, PRSS12, DCC, NANOS3, EFNA2, NAPRT, GUCY1A2, MTERF1, KIAA1671, QTRT1, WSCD2, TMEM205, AP1G2, SIPA1L3, USP25, MAP6, DYNC1I1, WASHC2A, CDON, ALMS1, AP3B2, L3MBTL1, FLNB, PPP4R4, ERAL1
